Paper: PMC8465478
Gene lists read by software from the paper's tables and supplementary files (Rummagene). Names were converted to human gene symbols, whatever the organism studied; row order is not kept.

Column: brainsci-11-01237.nxml--Gene
Caption: (Figure 1). A list of the rodents developed to mimic IPNs is presented in **Table 1**  Overview of rodent models for IPNsPMP22MPZLITAFEGR2MFN2LMNAGARSNEFLHSPB1GDAPHSPB8DYNC1H1LRSAM1DHTKD1GDAP1MTMR2MTMR13SH3TC2PRXFIG4CX32EBP50C1orf194DNM1YARSTRIM2
Genes (24): CFAP276 DHTKD1 DNM1 DYNC1H1 EGR2 FIG4 GDAP1 GJB1 HSPB1 HSPB8 LITAF LMNA LRSAM1 MFN2 MPZ MTMR2 NEFL NHERF1 PMP22 PRX SBF2 SH3TC2 TRIM2 YARS1
